Paper: PMC9745811
Source: Rummagene, which extracts columns of genes from supplementary tables. Genes are given as human symbols even where the study used another organism, and not in the table's order.

Column: Table_2.docx-0-Gene
Caption: correlation between other drugs and gene expression are placed in the Supplementary Table ( **Table S2**)  Click here for additional data file
Genes (5): BCL2A1 BRD4 EIF4EBP1 ERRFI1 NDRG1
